Gene lists read by software from the paper's tables and supplementary files (Rummagene). Names were converted to human gene symbols, whatever the organism studied; row order is not kept.

Genes (1142): AAAS, AARS1, ABCC1, ABCE1, ABCF2, ACACA, ACLY, ACOT7, ACP1, ACSL3, ACSL4, ACTB, ACTC1, ACTL6A, ACTN4, ACTR1A, ACTR3, ADAM15, ADAR, ADRM1, AFAP1, AFG2B, AHCY, AHNAK, AIFM1, AIMP1, AIMP2, AKAP12, AKR1A1, AKR1C4, AKR7A2, ALB, ALDH3A2, ALDOA, ALG1, ALG3, ALPI, ALPP, ALYREF, AMBRA1, AMD1, AMFR, ANAPC2, ANKFY1, ANP32B, ANP32E, ANXA1, ANXA2, ANXA5, ANXA6, AP1B1, AP1S1, AP2S1, AP3M1, APOL2, APRT, ARF3, ARF4, ARG1, ARHGDIA, ARMC6, ARPC3, ARPC5, ASCC2, ASPHD1, ASS1, ATAD1, ATAD3B, ATG101, ATIC, ATP1A1, ATP1B1, ATP1B3, ATP2A2, ATP2B1, ATP5F1A, ATP5F1B, ATP5F1C, ATP5PO, ATP6AP1, ATP6V0D1, ATP6V1A, ATP6V1E1, AUP1, AZGP1, BACE2, BAG1, BAG2, BAG3, BAG6, BASP1, BAX, BCAP31, BCCIP, BCL2L13, BCLAF1, BHLHE40, BLMH, BPIFA1, BPIFB1, BRAT1, BRIX1, BSG, BST2, BTBD2, BTF3, BUB3, BZW1, BZW2, C1QBP, CACYBP, CAD, CALM1, CALML5, CALR, CALU, CAND1, CANX, CAPRIN1, CAPZA1, CAPZA2, CAPZB, CARM1, CASP8, CAVIN1, CBR1, CBX3, CCAR2, CCDC88C, CCNA2, CCNB1, CCND1, CCNE1, CCT2, CCT3, CCT4, CCT5, CCT6A, CCT7, CCT8, CD44, CDC20, CDC42, CDC50A, CDC5L, CDC6, CDC73, CDK1, CDK2, CDKN1C, CDKN2A, CDSN, CDT1, CFL1, CHD4, CHORDC1, CIAO2B, CISD1, CKB, CKS2, CLIC1, CLINT1, CLPTM1L, CLTA, CLTC, CLU, CMBL, CNOT8, COL1A1, COPA, COPB1, COPB2, COPG1, COPS6, COPZ1, COXFA4, CPNE1, CPNE3, CPS1, CPSF3, CPT1A, CRBN, CRTAP, CSDE1, CSE1L, CSNK2A1, CSNK2A2, CSTA, CTNNA1, CTNNB1, CTNND1, CUL1, CUL2, CUL3, CUL4B, CYB5B, CYP1B1, CYP51A1, DAB2, DARS1, DCAF1, DCAF6, DCAF8, DCD, DCTN1, DCTN2, DCTN4, DDB1, DDI2, DDIT4, DDOST, DDT, DDX1, DDX17, DDX18, DDX19A, DDX20, DDX21, DDX39A, DDX39B, DDX3X, DDX47, DDX5, DDX6, DEGS1, DERL1, DHCR24, DHCR7, DHFR, DHX15, DHX9, DIAPH1, DLAT, DLD, DLST, DNAJA1, DNAJB1, DNAJB2, DNAJB6, DNAJC11, DNAJC7, DPM1, DRG1, DSC1, DSG1, DSP, DUSP1, DYNC1H1, DYNC1I2, DYNLL1, DYNLRB1, ECEL1, ECPAS, EEF1A1, EEF1A2, EEF1B2, EEF1D, EEF1E1, EEF1G, EEF2, EFHD2, EFTUD2, EIF2A, EIF2S1, EIF2S2, EIF2S3, EIF3A, EIF3B, EIF3C, EIF3D, EIF3E, EIF3F, EIF3G, EIF3H, EIF3I, EIF3K, EIF3L, EIF3M, EIF4A1, EIF4B, EIF4G1, EIF4G2, EIF5A, EIF6, ELAVL1, ELOB, ELOC, ELOVL5, ELP1, EMC3, EMD, ENO1, EPAS1, EPHA2, EPPK1, EPRS1, ERGIC1, ERGIC3, ERH, ERLIN1, ERLIN2, ERP29, EZR, FADS1, FAF2, FANCI, FAR1, FARSA, FASN, FAU, FBL, FBXO21, FBXO3, FBXO7, FBXW11, FDFT1, FDPS, FEN1, FERMT1, FKBP10, FKBP4, FLG, FLG2, FLII, FLNA, FLNB, FLNC, FLOT1, FLOT2, FSCN1, FTH1, FUBP1, FUS, G3BP1, G6PD, GALNT2, GANAB, GAPDH, GART, GCN1, GDI2, GEMIN5, GET3, GET4, GGCX, GID8, GLRX3, GLUL, GMNN, GMPS, GNAS, GNB1, GNL3, GOT2, GPI, GPRC5A, GPX8, GRWD1, GSPT1, GSTM3, GSTO1, GSTP1, GSTT2, GTF2H2, GTF2I, GTF3C4, H1-10, H1-3, H2AX, H2AZ1, H2BC11, H2BC12, H3-7, HADHA, HADHB, HAX1, HBB, HDAC1, HDGF, HECTD1, HERC1, HERC2, HERC4, HERPUD1, HGH1, HIF1A, HK2, HLA-A, HLA-B, HLA-C, HMGA1, HMGCR, HMGCS1, HMGN2, HNRNPA0, HNRNPA1, HNRNPA2B1, HNRNPA3, HNRNPAB, HNRNPC, HNRNPD, HNRNPDL, HNRNPF, HNRNPH1, HNRNPH2, HNRNPH3, HNRNPK, HNRNPL, HNRNPM, HNRNPR, HNRNPU, HNRNPUL1, HP1BP3, HRNR, HSD17B12, HSP90AA1, HSP90AB1, HSP90B1, HSPA1B, HSPA2, HSPA4, HSPA4L, HSPA5, HSPA6, HSPA8, HSPA9, HSPB1, HSPB8, HSPD1, HSPE1, HSPH1, HUWE1, IARS1, IDI1, IER5, IFI16, IFI44, IFIT1, IFIT2, IFIT3, IFITM3, IL18, ILF2, ILF3, ILK, IMMT, IMPDH2, INTS1, IPO5, IPO7, IPO9, IQGAP1, ISG15, ITCH, ITGB1, ITM2C, ITPR1, ITPRID2, ITPRIP, ITPRIPL2, JAK1, JAK2, JUP, KARS1, KBTBD6, KBTBD7, KCMF1, KCTD13, KCTD20, KCTD3, KDELR2, KEAP1, KIF5B, KLHDC10, KLHL11, KLHL13, KLHL9, KPNA2, KPNB1, KPRP, KRT1, KRT10, KRT14, KRT16, KRT17, KRT18, KRT2, KRT4, KRT5, KRT6A, KRT6B, KRT7, KRT73, KRT77, KRT78, KRT8, KRT80, KRT82, KRT9, KRTCAP2, KTN1, KYNU, LAMTOR1, LARP1, LARP4, LARS1, LAS1L, LBR, LDHA, LDHB, LDLR, LGALS1, LGALS3, LMAN2, LMNA, LMNB1, LPL, LRPPRC, LRRC41, LRRC58, LRRC59, LTF, LYZ, MAEA, MAGEA1, MAGEA6, MAGED2, MAGOHB, MAP2K6, MAP3K20, MAP4, MARCHF6, MARCHF7, MARS1, MAT2A, MATR3, MAVS, MCL1, MCM2, MCM3, MCM4, MCM5, MCM6, MCM7, MCTS1, MDH2, METTL13, MFF, MFHAS1, MFN2, MGST3, MISP, MKLN1, MLF2, MOB1B, MOB2, MRE11, MRPL12, MRPS27, MRTO4, MSMO1, MTARC1, MTCH2, MTDH, MTHFD1, MVP, MYC, MYCBP, MYH9, MYL12B, MYL6, MYO19, MYO1B, MYOF, NACA, NAMPT, NAP1L1, NAP1L4, NARS1, NAT10, NCAPD2, NCCRP1, NCLN, NCOA1, NCSTN, NDC1, NDFIP1, NEDD8, NELFCD, NFKB2, NFKBIA, NFYC, NMD3, NME1, NME2, NOB1, NOMO2, NONO, NPC1, NPEPPS, NPLOC4, NPM1, NQO1, NRBP1, NSFL1C, NSUN2, NUCLEOLIN, NUDT21, NUDT5, NUP107, NUP155, NUP160, NUP188, NUP205, NUP210, NUP37, NUP88, NUP93, NUP98, NUTF2, OASL, ODR4, OGA, OGDH, OLR1, OSMR, OTUB1, OTUD4, P4HB, PA2G4, PAAF1, PABPC1, PABPC4, PAICS, PALLD, PARK7, PARP10, PCBP1, PCBP2, PCNA, PDCD6, PDE12, PDE3A, PDE4DIP, PDIA3, PDIA6, PDK4, PEBP1, PEG10, PEPD, PFAS, PFKFB2, PFKFB3, PFKM, PFKP, PFN1, PGAM1, PGAM5, PGD, PGK1, PHB1, PHB2, PHGDH, PHLDA2, PIEZO1, PIGR, PIP, PKM, PKP1, PKP3, PLA2G4A, PLD3, PLEC, PNP, POF1B, POLD1, POLD2, POLR1C, POLR2A, POLR2B, POLR2C, POLR2E, POLR2G, POLR2H, POLR2J, POMP, POR, PPA1, PPIA, PPIB, PPM1B, PPP1CA, PPP1CB, PPP1CC, PPP1R15B, PPP2CB, PPP6C, PRDX1, PRDX2, PRDX3, PRDX4, PRDX6, PRKDC, PRMT1, PRMT5, PRMT7, PRPF19, PRPF31, PRPF6, PRPF8, PRPS2, PRSS1, PRSS21, PRSS56, PSAT1, PSMA1, PSMA2, PSMA3, PSMA4, PSMA5, PSMA6, PSMA7, PSMB1, PSMB2, PSMB3, PSMB4, PSMB5, PSMB6, PSMB7, PSMB8, PSMB9, PSMC1, PSMC2, PSMC3, PSMC4, PSMC5, PSMC6, PSMD1, PSMD10, PSMD11, PSMD12, PSMD13, PSMD14, PSMD2, PSMD3, PSMD4, PSMD5, PSMD6, PSMD7, PSMD8, PSME1, PSME2, PSME3, PSME3IP1, PSME4, PSMG1, PSMG2, PTBP1, PTDSS1, PTGES3, PTMA, PTPN14, PTS, PWP1, QARS1, QPCTL, QRICH1, RAB14, RAB1B, RAB6A, RAB7A, RABGEF1, RACK1, RAD21, RAD23B, RALY, RAN, RANBP1, RANBP2, RANBP9, RARS1, RBBP7, RBM10, RBM14, RBM39, RBMX, RCC1, RCN1, RCN2, RDH10, RDH11, RELA, RFC2, RFC5, RHOA, RHOG, RHOV, RIMKLB, RIN1, RLIM, RNASEH2C, RNF126, RNF149, RNF181, RNF185, RNF5, RNH1, RPA1, RPA3, RPL10, RPL10A, RPL11, RPL12, RPL13, RPL13A, RPL14, RPL15, RPL17, RPL18, RPL18A, RPL19, RPL21, RPL22, RPL23, RPL23A, RPL24, RPL26, RPL27, RPL27A, RPL28, RPL29, RPL3, RPL30, RPL31, RPL32, RPL34, RPL35, RPL35A, RPL36, RPL36A, RPL37A, RPL38, RPL4, RPL5, RPL6, RPL7, RPL7A, RPL8, RPLP0, RPLP1, RPLP2, RPN1, RPN2, RPS10, RPS11, RPS12, RPS13, RPS14, RPS15, RPS15A, RPS16, RPS17, RPS18, RPS19, RPS2, RPS20, RPS23, RPS24, RPS25, RPS26, RPS27, RPS28, RPS3, RPS3A, RPS4X, RPS5, RPS6, RPS7, RPS8, RPS9, RPSA, RRAGB, RRBP1, RRM1, RRM2, RTCB, RTL8C, RTN4, RTRAF, RUVBL1, RUVBL2, S100A11, S100A4, S100A7, S100A8, S100A9, SACK1D, SACM1L, SAE1, SAR1A, SCAF11, SCAMP3, SCARB1, SCD, SCGB1D2, SCYL2, SDCBP, SEC11A, SEC13, SEC24C, SEC61A1, SEH1L, SEMG1, SEMG2, SEPTIN2, SEPTIN8, SERBP1, SERPINB12, SERPINB3, SERPINH1, SET, SF3A3, SF3B1, SF3B2, SF3B3, SF3B4, SF3B6, SFPQ, SFXN1, SGTA, SHKBP1, SIGMAR1, SKIC2, SKP1, SLC1A5, SLC25A1, SLC25A10, SLC25A11, SLC25A13, SLC25A22, SLC25A3, SLC25A5, SLC25A6, SLC2A14, SLC35B2, SLC3A2, SLC4A2, SLC6A6, SLC7A2, SLC7A5, SLIRP, SMC1A, SMC3, SMC4, SMU1, SND1, SNRNP200, SNRNP40, SNRPA, SNRPA1, SNRPB, SNRPD1, SNRPD3, SNRPE, SNU13, SOD2, SPART, SPCS3, SPIN1, SPIN2A, SPTAN1, SPTBN1, SPTLC1, SQLE, SQSTM1, SREBF1, SRM, SRP14, SRPRB, SRRM2, SRSF3, SRSF6, SRSF7, SSB, SSBP1, SSR1, SSR3, SSR4, SSRP1, ST13, STAT1, STEAP4, STIP1, STK38, STK38L, STMN1, STOM, STRAP, STT3A, STUB1, STX5, SUMO1, SUMO4, SUN2, SURF4, SYNCRIP, SYNJ2BP, TAB1, TAF4, TAGLN2, TALDO1, TARDBP, TARS1, TBC1D15, TBL1XR1, TCAF1, TCEAL9, TCIRG1, TCP1, TECR, TENT5A, TES, TET3, TFG, TFRC, THEM6, THRAP3, TIAL1, TKT, TMCO1, TMED10, TMED9, TMEM106B, TMEM109, TMEM126A, TMEM209, TMEM33, TMEM59, TMEM97, TMPO, TMX2, TNFSF9, TNPO1, TOLLIP, TOMM22, TOMM40, TP53, TPI1, TPT1, TRA2A, TRA2B, TRABD, TRAFD1, TRAP1, TRIM21, TRIM26, TRIM27, TRIM28, TRIM5, TRMT112, TRPC4AP, TTLL12, TUBA1B, TUBA4A, TUBAL3, TUBB, TUBB2A, TUBB3, TUBB4B, TUBB6, TUBG1, TUFM, TUG1, TXN, TXNDC17, TXNDC5, TXNRD1, TYMS, U2AF1, U2AF2, UBA1, UBAC2, UBAP2L, UBB, UBE2D3, UBE2E3, UBE2G2, UBE2M, UBE3A, UBE3C, UBL4A, UBQLN1, UBQLN2, UBR2, UBR4, UBR5, UBXN1, UCHL5, UCK2, UFD1, UGDH, UHRF1, UQCR10, UQCRC1, URB1, USP11, USP14, USP15, USP22, USP5, UXT, VAMP7, VARS1, VCP, VDAC1, VDAC2, VIM, VPS18, VPS26A, VPS35, VTN, VWA5A, WARS1, WASHC5, WBP2, WDR43, WDR77, WDR91, WLS, WSB1, XPO1, XRCC5, XRCC6, YBX1, YBX3, YIF1A, YWHAE, YWHAG, YWHAZ, ZC3HAV1, ZMYND19, ZNFX1
Column: jcb_202109010_tables1.xlsx-Proteins-TMBIM6

Paper: PMC11734626
